Gene lists read by software from the paper's tables and supplementary files (Rummagene). Names were converted to human gene symbols, whatever the organism studied; row order is not kept.

Genes (289): ZMYND10, WWC1, F5, BCL2L15, LAMC1, METAP2, ID1, LGALS3BP, TRPC4, VAMP8, APOC3, COX11, CNN3, SS18L2, CLIC3, COLGALT2, COL6A3, NKD2, MIGA2, GPRC5C, KIF15, CDH1, WDR37, SDC4, APLP2, GNAI1, AKR1B10, DDX19B, DNAJC12, CSNK1G1, MGAT2, BCAM, PAIP2, RASAL1, RNF169, ITM2C, SIT1, H1-0, TANK, PLCH1, FSTL3, C16orf96, BICD1, EOLA1, L3MBTL3, MME, GNG5, LPA, NBDY, FIGNL1, CCDC50, TMEM160, ICMT, UBE3D, MISP3, RMI2, HSPB1, FADS1, PIGL, UNC13D, GRPEL2, CYB561, LONP2, SLC4A2, ISG20, LRP8, OS9, RAB24, FRA10AC1, CD9, MUC13, GABARAPL2, VIL1, UBXN2B, GPCPD1, ANGEL2, LRRC8E, MLLT11, ASPRV1, FOLR1, TMT1A, PLIN4, LCK, GLUL, COX16, APOB, LIX1L, HLCS, FGD5, FAR1, COQ5, ESRP1, COQ8A, PHYHIPL, CHCHD7, TUT4, APOE, PLCD1, CLASRP, DNAH9, C7, RAB5B, FKBP14, S100A3, ZER1, TMX4, NSMCE4A, FRMD8, ATP6AP1, TERF1, DMTN, PADI1, SERPINE1, PFKFB4, ERAL1, KIF18A, PLA2G15, FDFT1, P4HA2, IFI27L2, ADIRF, TSPAN14, PABIR1, EHD2, KDM8, LRP6, RLIM, CRAT, TEAD4, S100A8, P4HA1, SORL1, TECPR1, NDRG1, AKR1C3, HKDC1, AKR1C2, RIOK2, FGD6, MMADHC, BMP2K, UBE2T, ENTPD4, CA9, CHI3L2, ARHGAP8, COMMD6, ITPKA, JAGN1, RHBDD1, SLC1A4, ACY1, BCLAF3, RBM38, PPTC7, PLOD3, GDF15, SYNE1, PIGH, SDCBP2, SELENBP1, SLC18B1, HMOX1, ALB, NCOA4, AHSG, KNL1, ENO3, CLDN1, S100A14, SURF6, NDFIP2, AKR1C4, BCL2L2, ABRACL, LIPE, NET1, CARD10, PTTG1IP, CST3, GRB7, ZC2HC1A, ACOX1, PTPRJ, AIF1L, YPEL5, BRMS1L, AMOTL1, ADGRG1, PTCHD1, MGRN1, PDCD4, BRD9, LENG9, LTF, KRT5, TYSND1, CCDC18, CPD, ZNF674, EPS8L3, A2M, ZFP36L1, ATP1B1, COQ6, PRR5, TGFB1, CYP2J2, PIR, ARL4A, MTR, DNAJC30, TRAFD1, COX17, TTC38, CALCOCO1, TYMS, ADI1, SERPINB6, TBP, MCF2L, SLC25A38, C1orf174, OSBPL2, KIZ, CYP51A1, KRT16, RCN3, INPP5F, GDA, R3HDM4, HACD2, NMRAL1, IGFBP1, IGF1R, EFCAB14, TMEM230, SKIL, RPP14, FOSL1, TIMP2, MAPKAP1, CRIP1, BET1, RBBP9, FA2H, OCLN, EPB41L4B, ZBTB11, NME3, CDK2AP1, LDLR, CARD9, HSPA5, SPINT2, CD63, CPLX2, GALNT5, OR2L2, FANCM, ATL3, SNRK, TTC17, PIP4P1, KRT17, PUSL1, ANTKMT, PCLAF, TMEM38B, HID1, MICOS10, APC, ARGLU1, TXNIP, TMEM123, NGRN, RBX1, EDEM3, COLGALT1, SLC67A1, CCDC91, FAM53C, SLC2A3, ATP6AP2, PHYKPL, NT5DC1, CHCHD10, FGFR1, CEMIP
Column: DataSheet1.xlsx-Table_S5-PG_Genes

Genes (1529): STIM2, C9orf78, ASAP2, NIBAN2, TMC7, GGA2, TOMM70, SCAF11, TRIM36, NUSAP1, ATAD1, CGN, F2RL1, EEF2K, FASN, PHF21A, ZC3H18, BACC1, RGPD8, TSC2, RPS13, RB1CC1, RPTOR, CDC42EP3, CENPH, WASHC2A, RB1, TFIP11, FLNA, ANKRD11, TRIO, FYN, FLOT1, EPHB2, NAB2, TBC1D2, ZFP62, ZHX3, WIPF1, ZNF185, ZNF609, OPTN, TAB1, MTDH, MTOR, EBNA1BP2, RABEPK, DOCK7, IK, TP53, SPINDOC, TRIM28, ESCO1, ACTN4, VIM, HP1BP3, KRT18, IKBKG, SIPA1, CLINT1, CA9, WASF2, PLEKHG2, PLEKHM2, SPAG9, CFAP410, RIN1, PHACTR4, NUDC, CARS1, TBC1D10B, RRBP1, ARHGAP45, TSC22D4, ZSWIM8, TRIOBP, COBLL1, FRYL, RGS14, ZNF800, CRAMP1, ACIN1, MACO1, XPR1, GPBP1, KAT8, HBS1L, SLC12A4, HDAC7, NOP53, KDM5A, REV3L, NOP14, ARHGEF2, CAD, ZNF207, NDRG2, NFATC2IP, RFX5, PEX14, DDX31, CLASRP, UCKL1, TNS3, ADCY6, GRIPAP1, NOLC1, OTUD4, POLR2A, PPP1CB, REPIN1, PFKFB2, HSPA1A, ZFHX3, ASH2L, BAG3, MAP3K4, ERBB2, TCP11L1, ZNF460, MAST2, SVIL, STT3B, CNOT12, CDK12, ALG3, FRA10AC1, EPB41, RABGEF1, SENP6, IGF2BP2, ARID2, INPP5D, AKAP8L, SLK, POF1B, TMSB4X, SURF6, PSMB6, INF2, OXA1L, CYB5B, SF3A1, DIS3L2, PUM1, POLR1F, UHRF1, NFXL1, BRCA1, SHTN1, KPNA2, SLAIN2, OTUD7B, AKT2, LRPPRC, SRSF8, IP6K1, BUD13, UBE2O, TLE3, DDX41, CIZ1, SRRT, EREG, SH3D19, EIF4B, TBX2, PHF6, KTN1, EPS15, RPS27A, ZFP36L2, LRBA, NPDC1, PLLP, SPTY2D1, EIF3A, BCL7C, FSAF1, ZNF711, GNB2, POLA2, MACF1, FNIP1, DNMT1, ARHGAP27, SMARCA4, XPC, NASP, VIPAS39, HSPA8, RBM28, APC, CPSF7, EPB41L1, USP24, PRRC2A, PARP1, TOR1AIP1, FLNC, HNRNPA1L2, CLASP2, KIF4A, EML3, ZC3H11A, BMAL1, FAM193A, PRKAR2A, DIDO1, PHRF1, ZBTB7A, AKNA, ZBED4, NKTR, AXIN1, SRFBP1, DDX10, SUPT5H, TRIM56, ZBTB21, CCZ1B, ULK1, LARP1B, L3MBTL3, MIDN, CTIF, KDM3B, OSBPL11, RUNX1, RABGAP1, GTF3C1, SRRM2, PAPOLA, TOMM20, CDKN1C, TSEN54, ARID4A, NES, CERT1, PTPN1, AIDA, TRIP10, MAP1B, MYH10, DENND5A, TAF3, TSR3, TOM1, ABLIM1, SRP9, RNPS1, ATXN2L, MYO1C, DEPDC5, ADD3, HTT, MRTFA, RPL13, BTAF1, PSIP1, PHLPP2, MAP7D1, DPF2, ABCC4, CAMSAP3, MSN, SYTL3, CASZ1, ZNF263, RERE, SNX2, COPE, FARP1, UBN1, RSF1, KRI1, SIT1, SPIN2A, USP8, NPM1, FBXL20, SH3KBP1, DCAF5, FOXK2, EVI5, RFC4, AARSD1, AHNAK, TLK1, KIF16B, NONO, NDC80, SMAD1, EPN2, RAB3IL1, PDXDC1, USP7, CSRP1, HPS5, RPL18, FSBP, KIF13B, UTP14A, KMT2E, TPR, NBEAL2, CDK5RAP2, FBXO42, ZNRD2, CCDC91, ID2, REPS1, RNF31, JMJD1C, CDC42BPG, MICALL1, UNC5B, CCT3, LMNA, GFPT1, PGRMC1, FIP1L1, BLM, DLG5, VASP, HIVEP1, MAST4, RCOR1, EEF2, SLC12A2, SSBP3, KRT13, ERRFI1, FOXK1, DHX16, SEC62, HNRNPU, AGAP2, RPAP1, RC3H1, SEC16A, IQGAP1, CEP57, YEATS2, OXR1, EXOC4, IRF2BPL, FGD6, MAP4K3, ALPP, NSUN2, DNM1L, L3MBTL2, RRAS2, ARHGEF16, ENTR1, NUP62, ZNF250, VPS4A, SQSTM1, MAGI3, AUP1, CABIN1, TNRC6C, NCAPD2, SURF4, EP400, KIAA1671, PDS5B, RBM6, ATF7, ZMYM3, YAP1, EIF4G1, XRCC1, PSMC1, GTF2I, USP1, SFT2D2, GNG5, ZRANB2, AP1AR, TBC1D12, AKAP8, TUBB, RPSA, PPP2R5D, MYO9A, KIAA0930, SF3B2, PDCD4, ABRAXAS2, HMGA2, LDHB, ARID4B, HNRNPR, DBF4, ACAD9, NCAPG, GTSE1, TMEM44, NAV2, H2BC12, SLC38A1, BCL9, SLC4A7, PBK, ANK3, COPG1, APOOL, HERC1, AIFM1, SNRPA1, PAPOLG, DNAJC9, TMEM131, BRAT1, BHLHE40, ZMYM2, ZNF148, TVP23C, GCC2, CLSPN, ARID1B, AJUBA, MIGA2, MAP3K7, GPHN, GRAMD1A, CHD9, MORC3, AFF4, RPS6KA1, USP36, PHF23, ZC3HAV1, HOOK3, SIK3, ESS2, GTF2IRD1, GMIP, PRPF3, PXN, TAF1C, RPAP3, LLGL2, AP2A1, MIDEAS, PHKA1, ATP1A1, LARP4B, PPP1R35, ARPC1B, KTI12, VCPIP1, SASH1, AFDN, MPRIP, SLC5A3, RAP1GAP2, PLEKHA7, VCL, ARHGAP21, CDC42EP4, PAK4, SIPA1L3, CENPC, ZSCAN2, WDR7, ZNF787, ZC3H4, SLX4, ARAP1, VTI1B, BCOR, STMN1, KRT19, EIF5, PCF11, EPOP, SUDS3, TAX1BP3, HEATR1, STIP1, MACROH2A1, CNKSR1, SNX15, CLDN11, DBNL, ATG9A, MYOF, LMTK2, PPFIA1, SAMD4B, UNG, ITGB4, RAB11A, ESF1, SLC20A1, ERBB3, NEDD4L, WWC1, ANAPC4, BAZ1B, MAGED2, STRN, TCEA1, DAGLA, WRAP73, L3MBTL1, CDK13, BORCS6, RING1, DDX5, AKAP1, HBP1, NKD1, MFF, MIS18A, NFIX, ZC3HC1, SKIC2, STXBP1, MIA2, CDK10, CBX4, STK10, BAIAP2L1, ARHGEF1, NCOA3, PBRM1, ITSN2, HPRT1, ZNF638, MKI67, NUP98, TMPO, PIKFYVE, CADPS2, SCML2, MBOAT2, FXR2, MYCBP2, RBM10, MAP3K11, DENND4C, DCTN2, STAU2, GPRC5C, ARFGAP1, GIT1, EIF3M, RBMS1, AHNAK2, RELCH, FNDC3A, PYCR1, ATP11B, NAP1L4, CHD7, CHCHD6, ZMYND8, USP54, CUL4B, CEP85, PCBP1, TRMT112, LSG1, PURB, SMN2, CHAMP1, METAP2, PRMT3, DDX55, ZC3H15, CLIP1, KCNAB2, MSL1, CTPS2, RSL1D1, ANXA2, OGFR, TANC2, SRP68, METTL22, MAPK8IP3, MALSU1, ARMC1, HECTD1, TTC7A, ATXN2, PHF3, LSR, NAA10, CTPS1, IPMK, CCAR2, SCYL2, HDGF, ANKRD17, MTSS2, CEP152, MATR3, TIMM44, RBL2, GRHPR, USP47, ARHGEF28, CELSR1, PML, LIMA1, VCP, RPL26, RPL3, SAR1A, EEIG1, PPP1R13L, GPATCH8, PDAP1, MIER1, LAMTOR1, MYBBP1A, SUGT1, KLHL9, PDCD11, RPL23, ZCCHC8, PTPN12, CEP192, NELFA, PER2, ERBIN, MTUS1, ZYX, ARHGAP29, CTBP2, HSPD1, TLN1, RC3H2, MPZL1, EXOC3, ARFGAP2, LDHA, HJURP, USP32, ANKLE2, PELP1, SKP2, EIF4EBP1, PPM1J, ZNF318, MYEF2, PPL, AGAP1, BCLAF3, EEF1A1, STIM1, EIF2S2, SLCO4A1, CRYBG3, SEC22B, SP3, RALY, RPL7, YBX1, TRIP11, ARL6IP4, CYLD, VIRMA, SATB2, OGA, RRM2, E2F8, BPTF, ENO1, TNRC18, RAD18, PRPF8, EEA1, MAP3K1, TPD52, LEMD3, MRPS27, KRT17, OSBP2, ZC3H8, FCHO2, RTF2, TCF7L2, OSBP, SPIRE2, HNRNPD, WDR81, SF3B1, NFIL3, DMXL2, KIF21A, BRAP, ARK2N, TLK2, PPFIBP1, MDN1, HMGA1, HDAC4, GLYR1, RAD50, USP14, FAN1, SYMPK, ICE1, KDM2A, DDX3X, TMEM106B, DVL2, FAM120A, ZMYM4, OTUD5, NSFL1C, TTF2, NIFK, TANK, IRF2BP2, ZNF106, HNF4A, SHARPIN, RPS18, LRRFIP2, SZRD1, AEBP2, CDC5L, MEA1, CDCA7L, TTBK2, REEP4, NUMA1, WAPL, CENPA, MALT1, C1orf116, CANX, ZC3H13, RANBP10, ASAP1, NECTIN1, ANLN, RBM14, HSPA12A, TICRR, SEPTIN10, OCLN, KANK2, MGRN1, UTP3, ECT2, TOP2B, EIF4ENIF1, KIAA0319L, TRIT1, SLBP, HNRNPA2B1, PHF14, MRPS31, YTHDF2, KIZ, NECTIN2, YKT6, ZNF395, TCF20, SESN2, PGM1, EPS8L1, PLEKHO2, C11orf52, ITPRID2, PRDM2, TSLIG2, CASKIN2, KRT80, PUM2, AMPD2, KIF1C, ANXA3, C1orf35, ATAD5, PRR12, BICD1, RBM26, RPS27, TP53BP2, TANC1, NEK1, ARGLU1, EEF1G, PABIR1, RAF1, PPFIBP2, DBN1, LASP1, RBMX, ATXN1L, TRAPPC9, VAV2, UBE4B, MARCKS, ADNP, HNRNPF, PCNX1, PAM, CLK1, WDR20, ARHGAP35, TEAD2, RETREG3, RIPK2, ITPR3, SPTBN1, CKAP5, TCOF1, ITPK1, MISP3, PLEKHF1, PCM1, SON, SCRIB, NRDC, MAML1, ZBTB8A, EIF1, SPTAN1, CAVIN2, CAMSAP2, CDCP1, OSBPL10, GPKOW, CAST, DNAJC2, CROCC, YWHAB, RPAIN, POMP, SLC1A5, PFKP, KNTC1, DROSHA, DSP, SSB, C17orf75, NUCKS1, DAXX, TMF1, RSBN1L, TRA2B, KMT2B, SMARCAD1, SRSF4, IPO5, AKAP12, KMT2D, CNOT3, SNAPIN, CHCHD3, CLK4, SPNS2, LGALSL, PALS1, CRYBG2, APPL1, CLN3, NBN, KMT2C, SCAF1, COG3, FBXL2, NCDN, TCF12, DUS3L, ZNF513, EHBP1, BAP1, RRP8, DYRK2, MIEF1, PPP1R12C, GINS2, GATAD2A, BCL9L, R3HDM2, RLIM, STEAP2, BRPF1, CDCA3, MRTFB, HDLBP, SKIL, NOL8, CDC42EP1, BAZ2A, TOMM22, ERCC5, DHPS, CEP120, ABCC2, KALRN, TFEB, MAP4, VAPA, HNRNPM, RANBP3, POC5, NEK9, PLCD3, ARHGEF11, TBC1D5, HNRNPK, NUP153, PARG, BSG, TMEM185B, MED14, PGRMC2, PRR11, RAD51AP1, TASOR2, N4BP1, EEF1B2, PDE8A, EPN1, INO80, LIG3, ZC3H3, DUSP28, ENAH, CHLSN, HELB, ETV1, RAB11FIP1, TTC7B, DECR1, RPS6, URI1, CDK1, POLR1G, LAT2, FMNL1, UBE2J1, DAD1, FAM169A, KLHDC4, MAP7, DHX9, ARHGEF10, DSN1, CBL, EIF5A, SKA2, PRKCI, BCL2L13, CNN3, FAM114A2, WBP11, SLC2A3, DTL, FAM110A, EXOC8, MYO9B, SMC4, NEBL, AHCTF1, RPS6KA3, POU2F1, PRP4K, GNG10, DOCK5, CCDC50, ENO2, HNRNPH2, SPG11, PRKD3, NKD2, DTX3L, CAP1, OSBPL3, FAM117B, UNKL, SPRY2, RBM17, TRIP12, NCOA6, UBR4, LAD1, SMCHD1, DCUN1D3, SH3BP1, LEO1, INPP5F, DKC1, CHERP, CEP350, MISP, NIN, MAP1S, SIN3A, SCLY, ADIRF, FHIP1B, NOP56, STOML2, LRRC8A, KHSRP, NAB1, SEC31A, FAM53C, SYNJ2, RRP12, LARP7, SYNJ1, MAP3K3, IRS1, ILF3, TJP2, MED19, CCNE1, MECP2, SPIRE1, BLTP3A, C2CD3, CTNNB1, EPS8L3, EPPK1, TRAK2, TADA3, RFC1, ETV6, RPL27A, AKAP10, NIPBL, PICALM, BAG6, CBLL1, NDC1, CHD4, SLC4A1AP, ASPSCR1, TFAM, HRH1, ZNF326, MDC1, LRRC59, TOB2, RFX7, S100A16, BCLAF1, GPRIN1, NAV1, SIRT6, ALDH3A2, ELFN2, TAF2, MTCL2, WWC3, EIF2D, RPRD2, NOP2, RFX3, RREB1, CBX6, BRD2, EPRS1, NUCLEOLIN, SMARCC1, MTA1, OSBPL8, RTN4, FOXJ2, ZCCHC7, WDR13, ZEB1, C17orf100, AGPS, NUP107, UBAP2L, MSH6, PI4KA, RBBP7, PTPN14, SNX14, RWDD4, METTL3, MPHOSPH8, ATP5F1A, MCTP2, PPP1R10, CTNND1, HTATSF1, ARHGEF5, CCNK, WDR47, SEPTIN9, UBXN2B, STARD13, KLF3, MME, PDE4A, PRKAR1B, CKAP2, ZSCAN22, BCAS3, SETD1B, AATF, ORC1, LIN54, EIF2S1, VAMP2, ANKRD12, AKAP13, DCAF11, IARS1, EXPH5, RETREG2, ARFGEF2, SNIP1, HLA-C, INTS1, PLEKHA4, GEMIN5, PGM2, MYPOP, C11orf96, PARD3, ALDH18A1, PTPN21, ZNF652, NET1, IRS2, CCDC88A, NUP93, H1-3, CRTC3, CDH1, SUB1, ZFYVE16, PIP4P1, GPBP1L1, SMARCA2, HNRNPLL, EDC4, AFAP1L2, CASP8AP2, SRCAP, PRRC2C, CEP170B, STK17A, NCAPH, SPEN, TRAFD1, RRAGC, CHD8, HACE1, CLDN1, CLASP1, KIF11, EIF3B, POGZ, DCP1A, CSNK1A1, MARCKSL1, AAK1, CHAC1, RUBCN, MTCL1, WDCP, AP4E1, BET1L, HSP90AB1, HCFC1, SNRPD2, RBM15, NHERF1, U2SURP, RNASEH2C, TP53BP1, TMEM163, USPL1, SLC4A2, CDHR2, ZDHHC8, RIF1, ANKS1A, FARP2, YY1, TRA2A, RNF214, PA2G4, CAAP1, AP3D1, ZNF296, SPHK2, IFI16, PKP2, TC2N, ARHGAP39, SH3BP4, GNL3L, ACADVL, ATE1, HOXA3, HCN2, BCORL1, ANAPC1, SLC38A2, LAT, WDR55, MCM8, BIN1, FBXO30, VPS4B, PARP4, MRFAP1L2, ACSL4, RAD23A, GAPVD1, ATM, MIS18BP1, PDS5A, CBX5, CCDC6, TRMT6, OSBPL9, CAV1, PNN, ANKS3, SEC61A1, CDC27, PPM1G, UBA6, PTPN11, PRR14, CORO7, DENND4A, BCR, PSD2, DAB2IP, NCOR2, CCDC71, PRAG1, ZDHHC5, FMNL2, BRF2, FNBP4, SETD1A, ANKRD26, GEMIN6, SRRM1, LUZP1, FAM76B, KIF2C, RNF169, CRACD, XRCC4, GATAD2B, SMC1A, VPS35, CAVIN3, SUPT6H, KRT8, KRT2, CTR9, TSC1, XRCC6, NUDCD1, ARFGEF1, HIRIP3, MAP4K4, PDLIM7, MARK2, MEX3C, COX17, KIAA1217, NPHP4, ZNF551, R3HDM1, RASAL2, MED1, FYTTD1, YLPM1, PHF2, THRAP3, ATG16L1, MSH3, DYNC1LI2, NOB1, TARDBP, PAK1, HEXIM2, PKP4, NFRKB, LARP1, ARHGAP18, SP100, CFAP97, ARHGAP5, TARS1, MNT, TOR1AIP2, CABLES1, UTP20, JUP, UBR5, BCAR3, SMTN, C2CD5, TMEM230, PLIN3, DNAAF2, COIL, BMP2K, SETX, KNOP1, SNW1, DCAF8, TPD52L2, SUPT20H, FBXL19, MYO10, MSL3, STK32C, SYNE2, JPH1, KDM1B, KSR1, AIP, LRCH1, FGD1, SMG6, PRRC2B, HNRNPH3, TNRC6B, RNASEH1, SACK1H, CCNY, PIAS2, GAPDH, VPS51, RBM42, ARHGAP23, PPP3CB, AARS1, CDT1, NCOR1, SH2B1, RBM27, PRR5, SCAND1, ACTG1, MLXIP, RANBP2, GIT2, WIZ, ARCN1, RALGAPB, ARHGAP12, CCDC97, CDV3, NTSR1, HUWE1, ZBTB46, CEP170, ATP11C, OBI1, MYO18A, EEIG2, TNIK, ZNF687, JUNB, CD2BP2, RALGAPA2, FKBP15, GAB2, PPP1R12A, LAS1L, KAT14, PLEKHA6, FUNDC2, PLEKHN1, AHDC1, MRPL9, ERCC6L, TPX2, EXOC6, ENSA, ATRX, DDX46, ARID1A, DCAF15, KRT5, TMEM169, CIC, BOD1L1, FUBP1, ESYT2, LMNB2, CWC27, ATP7A, FILIP1L, DNTTIP2, PAWR, RAD54L2, VPS18, POLR3E, MACC1, PRPF6, KIF5B, TK1, ZNF813, PKM, NCAPH2, POM121C, PLEC, SPECC1, SLC18B1, NUP210, MAP7D2, LYSMD2, ETV3, GCFC2, CARMIL1, DLAT, TMEM50A, IGF2R, KIF22, ZFAND5, TRAF2, TBC1D23, CDK11B, WDR62, PDLIM5, TMEM245, FKBP4, PPP6R1, FTSJ3, DENND1A, DNAJC1, KMT2A, TMEM41B, INTS3, GARS1, SHROOM3, MIA3, USP9X, CCDC86, TJP1, RPS5, ATP1B3, RPL31, ETV5, NPM3, SMAP2, PPIL1, MCM9, ACSL3, F11R, SMPD4, OXSR1, TACC1, NUP214, PCGF1, TRAIP, AP2M1, LPIN2, RCHY1, PSMD1, NHSL3, IWS1, MID1, AKAP9, LMO7, MCM3, ZNRF3, CCDC120, CD2AP, SERBP1, PPARG, PAK2, RPL12, ABLIM3, EPB41L2, RAB35, FMNL3, STXBP5, KAT7, CIT, ANKHD1, TRMT1, RPL4, CNOT4, WDR44, TIMELESS, SIPA1L1, EMD, MON2, HSP90AA1, KLC2, EIF4EBP2, PHLDB1, SAC3D1, STON2, PLEKHG3, RTF1, ZNF764, INCENP, PHB1, PPP1R9B, SF3A3, RAPH1, PROX1, ZBTB18, AKAP11, PPP1R3D, TPRN, ZNF281, TOP2A, NUDT5, MCRS1, ASH1L, PRDX1, MTA2, TEAD1, TERF2IP, UNK
Column: DataSheet1.xlsx-Table_S8-PG_Genes

Genes (10): TRAFD1, BCLAF3, BICD1, WWC1, NET1, UBXN2B, SKIL, FAM53C, BMP2K, MGRN1
Column: DataSheet1.xlsx-Table_S9-Intersection_target

Genes (10): SLC18B1, SURF6, MME, CCDC50, RNF169, SLC4A2, INPP5F, PIP4P1, CNN3, METAP2
Column: DataSheet1.xlsx-Table_S9-Unnamed_3

Genes (10): PDCD4, KIZ, APC, TMEM230, COX17, OCLN, EPS8L3, L3MBTL3, KRT5, GPRC5C
Column: DataSheet1.xlsx-Table_S9-Unnamed_4

Genes (10): SLC2A3, PABIR1, ADIRF, GNG5, ARGLU1, CCDC91, NKD2, CLDN1, TANK, PRR5
Column: DataSheet1.xlsx-Table_S9-Unnamed_5

Genes (10): MISP3, SIT1, CLASRP, RLIM, CDH1, MIGA2, FRA10AC1, CA9, FGD6, KRT17
Column: DataSheet1.xlsx-Table_S9-Unnamed_6

Paper: PMC12816190
